Source: Rummagene, which extracts columns of genes from supplementary tables. Genes are given as human symbols even where the study used another organism, and not in the table's order.

Genes (5): FBXW7 CCND2 CDKN1B OLIG2 MCL1
Column: NIHMS1660509-supplement-2.xlsx-table_S1-Primer_Name
Caption: qPCR primers, see **Table S1**

Paper: PMC7837390
